Paper: PMC5261804
Source: Rummagene, which extracts columns of genes from supplementary tables. Genes are given as human symbols even where the study used another organism, and not in the table's order.

Column: pone.0170339.s006.xlsx-Sheet1-Source
Caption: our analysis of Achilles data. For LUAD patients, 15 PPIs were met this criterion (**S2 Table**)  PPIs with nominally significant log-rank p-values for LUAD patient survival PPI and KS.(XLSX)  Click here for additional data file
Genes (19): ATM, CTNNA1, CTNNB1, DLG1, FOXG1, HRAS, IFNGR1, IL6ST, INPP5D, JAK1, KAT2B, MAX, MYC, NKX2-5, PPP2CA, PRKCA, PRKCD, RAF1, SH2B3

Column: pone.0170339.s006.xlsx-Sheet1-Target
Genes (15): AR, DLG1, JAK1, JAK2, MAP3K1, MDFIC, NBN, PIK3CA, PIK3R1, RAF1, RB1, S100A7, SMAD4, TP53, YWHAZ

Column: pone.0170339.s007.txt--Source; pone.0170339.s005.xls-new_final_all_Essentialities_no-Unnamed_0
Caption: a PPI-MPER that was > 1 in over half of the 165 cell lines (**S3 Table**)  PPI-MPER are provided for 7906 PPIs and 206 cell lines.Also shown are PPI rank percentiles and maximum protein essentiality rank percentiles.(TXT)  Click here for additional data file
Genes (1010): AATF, ABI1, ABL1, ABRAXAS1, ACD, ACTL6A, ACTN4, ACTR3, ACVR1, ACVR2A, ACVRL1, ADAM10, ADAM12, ADAM17, ADAP1, ADCY7, AFDN, AGAP2, AKAP1, AKT1, AKT1S1, AKT2, AMOT, AMOTL1, AMOTL2, ANGPT1, ANKRA2, ANP32A, APAF1, APBB1, APC, APH1A, APH1B, AR, ARAP1, ARAP3, AREG, ARHGAP35, ARHGDIA, ARHGDIB, ARHGEF4, ARHGEF6, ARHGEF7, ARNT, ARPC1B, ARPC2, ARPC3, ARRB2, ATF1, ATF2, ATF3, ATF7, ATG13, ATM, ATP6AP2, ATR, ATRIP, AURKA, AURKAIP1, AURKB, AXIN1, AXIN2, BAD, BAG4, BAIAP2, BAK1, BAMBI, BAX, BBC3, BCAR1, BCL10, BCL2, BCL2L11, BCL3, BCL6, BCL9, BCOR, BDNF, BID, BIRC2, BIRC3, BIRC5, BLM, BLNK, BMPR2, BNIP3, BOC, BRAF, BRCA1, BRCA2, BRK1, BRSK1, BRSK2, BTC, BTK, C3, CAB39, CALCOCO1, CAMK2A, CAMK2B, CAMK2D, CAMK2G, CAMK4, CARM1, CASK, CASP1, CASP10, CASP2, CASP3, CASP4, CASP6, CASP7, CASP8, CASP9, CASR, CAV1, CAV3, CBFB, CBL, CBX4, CBY1, CCM2, CCN1, CCN2, CCNA2, CCNB1, CCND1, CCND2, CCND3, CCNE1, CCNG1, CCNH, CD2AP, CD4, CDC25B, CDC25C, CDC37, CDC42, CDC6, CDH1, CDH2, CDH5, CDK1, CDK2, CDK4, CDK5, CDK5R1, CDK6, CDK7, CDKN1A, CDKN1B, CDKN2A, CDKN2B, CDKN2C, CDON, CDX1, CEBPA, CEBPB, CEBPZ, CENPA, CEP164, CFL1, CFLAR, CHD3, CHD4, CHD7, CHD8, CHEK1, CHEK2, CHUK, CITED1, CITED2, CKAP5, CLSPN, CLTA, CLTC, CNTN1, CNTN6, COL18A1, COL1A2, COPS5, CRADD, CREB1, CREBBP, CRK, CRKL, CSE1L, CSF1R, CSF2, CSK, CSNK1A1, CSNK1G1, CSNK2A1, CSNK2B, CTBP1, CTHRC1, CTNNA1, CTNNB1, CTNND1, CTRC, CTSD, CTSG, CTTN, CUL1, CUL2, CUL3, CXCL12, CXCL8, CXCR4, CYCS, CYFIP2, CYLD, CYTH2, DAAM1, DAB2, DAP3, DAPP1, DAXX, DCLRE1C, DCP1A, DCTN1, DDIT4, DDX17, DDX5, DDX54, DEPTOR, DFFA, DGCR8, DHH, DKC1, DKK1, DLG1, DLG4, DLGAP5, DLK1, DLL1, DLL3, DLL4, DLX1, DNER, DNM1, DNM2, DNMT1, DNMT3A, DNTT, DOCK1, DOCK4, DOK1, DOK4, DOK5, DOK6, DROSHA, DTX1, DUSP1, DVL1, DVL2, DVL3, DYNLRB1, DYRK2, E2F1, E2F2, E2F3, E2F4, E2F6, E2F7, E4F1, EDN1, EEF2K, EGF, EGFR, EGR1, EHD4, EIF2A, EIF2AK2, EIF4A1, EIF4B, EIF4E, ELANE, ELF1, ELK1, ELOB, ELOC, ENO1, EP300, EPB41L1, EPHA2, EPO, EPOR, EPS15, EPS8, ERBB2, ERBB3, ERC1, ESR1, ESR2, ETS1, ETS2, EVI5, EXOC1, EXOC2, EXOC3, EXOC4, EXOC5, EXOC6, EXOC7, EZR, F2RL2, FADD, FAIM2, FANCD2, FAS, FASLG, FBXO11, FBXW11, FBXW7, FER, FES, FGA, FGB, FGF1, FGF19, FGF2, FGF23, FGFR1, FGFR2, FGFR4, FGG, FHL2, FKBP1A, FKBP3, FKBP4, FKBP5, FLNA, FLT1, FLT4, FN1, FOS, FOSL1, FOXA1, FOXA2, FOXG1, FOXH1, FOXM1, FOXO1, FOXO3, FOXO4, FRMD6, FRS2, FURIN, FYN, FZD1, FZD10, FZD2, FZD4, FZD5, FZD7, FZD8, FZD9, FZR1, GAB1, GAB2, GAS1, GATA1, GATA2, GATA3, GATA4, GATA6, GATAD2A, GATAD2B, GDI1, GDNF, GFI1, GFRA1, GIT1, GIT2, GLI1, GLI2, GLI3, GNA13, GNA14, GNA15, GNAI1, GNAI2, GNAI3, GNG2, GPLD1, GRAP2, GRB10, GRB14, GRB7, GRK2, GSC, GSK3B, GSN, GZMB, H1-4, H2AX, HBEGF, HBP1, HCK, HDAC1, HDAC11, HDAC2, HDAC3, HDAC4, HDAC5, HDAC6, HDAC7, HDAC8, HES1, HES6, HEY1, HEY2, HGF, HGS, HHAT, HHIP, HIF1A, HIF1AN, HIPK2, HNF4A, HNRNPC, HOXA10, HRAS, HSF2, HSP90AA1, HSP90AB1, HSPA8, HUS1, HUWE1, ICAM1, IFNAR2, IFNG, IFNGR1, IFT172, IFT88, IGF1, IGF1R, IGFBP4, IHH, IKBKB, IKBKG, IL17RD, IL2, IL2RA, IL2RB, IL2RG, IL4, IL5, IL6, IL6R, IL6ST, INPP5D, INPPL1, INS, INSR, IQGAP1, IRF1, IRF7, IRF8, IRS1, IRS2, ITCH, ITGA3, ITGA5, ITGA6, ITGAM, ITGAV, ITGB1, ITGB2, ITGB3, ITGB4, ITGB5, ITK, JAG1, JAG2, JAK1, JAK2, JAK3, JMY, JUN, JUNB, JUND, KAT2A, KAT2B, KAT5, KDM1A, KDR, KIF3A, KIF5B, KIT, KITLG, KLF4, KLK4, KMT5A, KPNA2, KPNB1, KRAS, KREMEN2, KSR1, LAMA4, LAT, LATS1, LATS2, LCK, LEF1, LEP, LGALS3, LIMD1, LIMK1, LIMK2, LLGL1, LLGL2, LNX1, LPP, LRIG1, LRP1, LRP2, LRP5, LRP6, LRPAP1, LYN, MADD, MAF, MALT1, MAP2K1, MAP2K2, MAP2K3, MAP2K4, MAP2K5, MAP2K6, MAP2K7, MAP3K1, MAP3K10, MAP3K11, MAP3K2, MAP3K3, MAP3K4, MAP3K5, MAP3K6, MAP3K7, MAP4K1, MAPK1, MAPK11, MAPK14, MAPK3, MAPK7, MAPK8, MAPK9, MAPKAP1, MAPKAPK2, MAPKAPK3, MAPKAPK5, MAPRE1, MARK2, MATK, MAX, MBD2, MBD3, MBD3L2, MCL1, MDC1, MDFIC, MDM2, MDM4, MED12, MED15, MEF2C, MEF2D, MET, MFAP5, MIB1, MITF, MKNK1, MLST8, MMP12, MMP2, MMP3, MMP9, MNAT1, MOB1A, MOB1B, MPG, MRE11, MST1, MTA2, MTOR, MTSS1, MUC20, MXD1, MYB, MYBL2, MYC, MYCBP, MYF5, MYO6, MYOCD, MYOD1, MYOF, NAA10, NBN, NCK1, NCKAP1, NCOA1, NCOA2, NCOA3, NCOA7, NCOR1, NCOR2, NCSTN, NDEL1, NEDD4L, NEDD8, NEURL1, NF1, NF2, NFATC1, NFATC2, NFKB1, NFKBIA, NFYA, NFYB, NFYC, NGF, NHERF1, NHERF2, NKX2-5, NLK, NME1, NOD2, NOS2, NOS3, NOTCH1, NPHP4, NR2F2, NR3C1, NR4A1, NRP2, NSMAF, NTF3, NTF4, NTRK2, NUCLEOLIN, NUDC, NUMB, NUP153, NUP214, OCLN, ONECUT1, OS9, PAG1, PAK1, PAK2, PAK4, PARD6A, PARP1, PARP2, PAX3, PBX1, PCNA, PDGFB, PDGFD, PDGFRA, PDGFRB, PDIA2, PDPK1, PELP1, PGF, PHB2, PIAS1, PIAS3, PIAS4, PIDD1, PIK3C2B, PIK3CA, PIK3CB, PIK3CG, PIK3R1, PIM1, PIN1, PINX1, PIP5K1C, PITX2, PLA2G4A, PLAU, PLAUR, PLCG1, PLCG2, PLD2, PLG, PLK1, PLK3, POLDIP3, POT1, POU1F1, POU2F1, POU4F1, POU4F2, PPARG, PPARGC1A, PPM1A, PPM1D, PPP1CA, PPP1CC, PPP1R13L, PPP1R15A, PPP2CA, PPP2CB, PPP2R1A, PPP2R2A, PPP2R2B, PPP2R3B, PPP2R5A, PPP2R5D, PPP3CA, PPP3CB, PPP5C, PRF1, PRKACA, PRKACB, PRKCA, PRKCB, PRKCD, PRKCE, PRKCG, PRKCZ, PRKDC, PRKG1, PRL, PRLR, PRMT1, PRMT5, PSEN1, PSENEN, PTCH1, PTCH2, PTGES3, PTK2, PTK2B, PTPA, PTPN1, PTPN11, PTPN14, PTPN21, PTPN6, PTPRA, PTPRJ, PXN, RAB11A, RAB23, RAB5A, RAC1, RAD1, RAD17, RAD50, RAD9A, RAF1, RALA, RAN, RANBP10, RANBP2, RANBP3, RANBP9, RANGAP1, RAP1A, RAP1B, RAPGEF1, RARA, RASA1, RASGRF1, RASGRF2, RASGRP2, RASSF1, RB1, RB1CC1, RBBP4, RBBP7, RBBP8, RBL1, RBP1, RBP2, RBPJ, RBX1, RELA, RFC2, RFC3, RFC4, RFC5, RFFL, RHEB, RHOA, RHOC, RHOQ, RICTOR, RIN1, RIN2, RIPK1, RIPK2, RNF111, RNF41, RNF8, ROCK1, ROCK2, ROR2, RPA1, RPA2, RPS6KA1, RPS6KA3, RPS6KA5, RPS6KB1, RPTOR, RRAS, RSPO1, RUNX2, RUVBL1, RUVBL2, RYBP, RYK, S1PR1, SAP18, SAP30, SAV1, SCRIB, SDC2, SERPINE1, SETD7, SGK1, SH2B2, SH2B3, SH3GL2, SH3KBP1, SHB, SHC1, SHC2, SHH, SIK1, SIK2, SIK3, SIN3A, SIN3B, SIRT1, SIRT2, SIRT3, SKI, SKIL, SKP1, SKP2, SMAD1, SMAD2, SMAD4, SMAD5, SMAD7, SMARCA2, SMARCA4, SMARCAL1, SMARCB1, SMARCC1, SMARCC2, SMARCD1, SMARCE1, SMG5, SMG6, SMO, SMPD2, SMURF1, SMURF2, SMYD2, SNAI2, SND1, SNIP1, SOCS1, SOCS3, SORBS1, SOS1, SP1, SP3, SPEN, SPI1, SPP1, SPRY2, SQSTM1, SRC, SRF, SSH1, SSRP1, STAP1, STAT1, STAT3, STAT5A, STK11, STK3, STK36, STK4, STRAP, STRN, STXBP4, SUPT3H, SUPT7L, SUV39H1, SYK, TAB1, TAB2, TACC1, TADA2B, TAF10, TAF12, TAF9, TBC1D4, TBL1X, TBL1XR1, TBP, TBX21, TCF4, TCF7, TCF7L1, TCF7L2, TEAD2, TEAD4, TEC, TEK, TERF1, TERF2, TERF2IP, TERT, TFCP2, TFDP1, TFDP2, TFE3, TGFB1, TGFB2, TGFB3, TGFBR1, TGFBR2, TGFBR3, TGIF1, TIAM1, TIMELESS, TIPIN, TJP2, TLE1, TLE5, TLN1, TNF, TNFAIP3, TNFRSF10A, TNFRSF10B, TNFRSF10C, TNFRSF10D, TNFRSF1A, TNFRSF1B, TNFSF10, TNIK, TNK2, TOPBP1, TP53, TP53BP1, TRADD, TRAF1, TRAF2, TRAF6, TRIM28, TRIM59, TRIP10, TRIP6, TRRAP, TSC1, TSC2, TSG101, TTC5, TWIST1, TXN, TYK2, UBA3, UBE2D1, UBE2D3, UBE2I, UBE2N, UBE3A, USP7, USP8, VAV1, VAV2, VEGFA, VEGFB, VEGFD, VLDLR, VTN, WASF2, WASL, WIF1, WNT1, WNT3A, WNT5A, WT1, WWC1, WWOX, XPO1, XRCC4, XRCC5, YAP1, YES1, YWHAG, YWHAZ, YY1, ZAP70, ZBTB17, ZFPM1, ZFYVE9, ZNF385A, ZYX

Column: pone.0170339.s007.txt--Target; pone.0170339.s005.xls-new_final_all_Essentialities_no-Unnamed_1
Genes (1367): A2M, ABCA3, ABCB1, ABCG2, ABI1, ABL1, ABRAXAS1, ACAD11, ACSS1, ACSS2, ACTA1, ACTA2, ACTR1A, ACTR3, ACVR2A, ACVRL1, ADA, ADM, ADORA2B, AFP, AGAP2, AIFM2, AKT1, AKT1S1, AKT2, AKT3, ALDH1L2, ALDH9A1, ALDOA, AMOT, AMOTL1, AMOTL2, ANAPC1, ANAPC4, ANGPT1, ANPEP, AP1B1, AP3B1, APAF1, APBA1, APC, APH1B, AR, ARHGAP35, ARHGDIA, ARHGEF4, ARHGEF6, ARHGEF7, ARID3A, ARNT, ARPC1B, ARPC2, ARPC3, ARPC5, ARRB2, ASCL1, ATF2, ATF3, ATM, ATP2B1, ATP5PF, ATR, ATRIP, AURKA, AURKB, AXIN1, AXIN2, BAD, BAG3, BAG4, BAIAP2, BAX, BBC3, BCAR1, BCAT1, BCL10, BCL2, BCL2A1, BCL2L1, BCL2L11, BCL2L14, BCL6, BCOR, BCR, BDKRB2, BDNF, BGLAP, BHLHE40, BHLHE41, BID, BIRC3, BIRC5, BLM, BMI1, BMPR2, BNIP3, BNIP3L, BRCA1, BRCA2, BRD2, BRK1, BRSK1, BRSK2, BTG2, BTK, C1orf226, C3, CA1, CA9, CAB39, CACNA1G, CACYBP, CAD, CAMK2A, CAMK4, CARM1, CASK, CASP1, CASP10, CASP2, CASP3, CASP6, CASP7, CASP8, CASP9, CAT, CAV1, CBFB, CBL, CBX4, CBX5, CBY1, CCDC85C, CCL5, CCN1, CCNA1, CCNA2, CCNB1, CCNB2, CCND1, CCND2, CCND3, CCNE1, CCNG1, CCNK, CD2AP, CD34, CD4, CD82, CDC23, CDC25A, CDC25B, CDC25C, CDC42, CDC42BPA, CDC6, CDC73, CDCA7, CDH1, CDH2, CDH5, CDK1, CDK2, CDK4, CDK5, CDK5R1, CDK6, CDK7, CDKN1A, CDKN1B, CDKN2A, CDKN2B, CDKN2C, CDX1, CDX4, CEBPA, CEBPB, CEBPD, CENPA, CENPB, CENPF, CEP164, CFL1, CFL2, CFLAR, CGA, CHD4, CHEK1, CHEK2, CHRNE, CHUK, CIT, CITED2, CKAP5, CKM, CKS1B, CLIP1, CLSPN, CLTA, CLU, CNTN1, CNTN6, COL18A1, COL1A2, COP1, COPA, CP, CPEB1, CPSF6, CPVL, CRADD, CREB1, CREBBP, CRK, CRKL, CRP, CRTC2, CSDE1, CSF1R, CSF2, CSK, CSN2, CSNK1A1, CSNK2B, CTBP1, CTDSP1, CTDSP2, CTNNA1, CTNNB1, CTNNBIP1, CTNND1, CTR9, CTSA, CTSD, CTTN, CUL1, CUL3, CX3CL1, CXCL12, CXCL8, CXCR4, CYCS, CYFIP2, CYTH2, DAPP1, DAXX, DCAF1, DCLRE1C, DCP1A, DCTN2, DDA1, DDB2, DDIT3, DDIT4, DDX18, DEPTOR, DFFA, DFFB, DGCR8, DHFR, DIABLO, DIAPH3, DKC1, DKK1, DKK4, DLG1, DLG3, DLG4, DLGAP4, DLGAP5, DLK1, DLL1, DLL4, DNER, DNM2, DNTT, DOCK1, DOCK4, DOCK7, DOK1, DOK6, DROSHA, DSCAM, DTX1, DUSP1, DUSP10, DUSP5, DUSP8, DVL1, DVL2, DVL3, DYNLL1, DYNLL2, DYRK2, E2F1, E2F2, E2F3, E2F4, E2F5, E2F6, E2F7, EBAG9, EDC4, EDN1, EDN2, EEF2, EEF2K, EGF, EGFR, EGLN1, EGLN3, EGR1, EIF2A, EIF2S1, EIF4A1, EIF4B, EIF4E, EIF4EBP1, EIF4G1, ELANE, ELK1, ELOB, ELOC, ENAH, ENG, ENO1, ENTR1, EP300, EPB41L1, EPHA2, EPO, EPOR, EPS15, EPS8, ERBB2, ERBB3, ERC1, EREG, ESR1, ESR2, ETFA, ETS1, ETV1, ETV4, ETV5, EVI5, EXOC2, EXOC3, EXOC4, EXOC5, EXOC6, EXOC7, EZR, F2RL2, FADD, FANCD2, FAS, FASLG, FBXO30, FBXO32, FBXW11, FBXW7, FDXR, FECH, FER, FES, FGB, FGF4, FGFR1, FGFR4, FGG, FHL2, FHL3, FKBP1A, FKBP4, FKBP5, FLT1, FLT4, FMN1, FN1, FOS, FOSL1, FOXA1, FOXA2, FOXH1, FOXO1, FOXO3, FOXO4, FRS2, FTH1, FURIN, FYN, FZD1, FZD2, FZD5, FZD8, FZR1, G6PC1, GAA, GAB1, GAB2, GADD45A, GADD45B, GADD45G, GAPDH, GAS1, GAS2, GATA1, GATA2, GATA3, GATAD2A, GATAD2B, GCK, GDF15, GDF2, GDNF, GFI1, GFRA1, GHR, GIT1, GIT2, GJA1, GLI1, GLI2, GLI3, GNA13, GNAI1, GNAI3, GNAQ, GNG2, GPAM, GPX1, GRAP2, GRB10, GRB14, GRB7, GREB1, GRIA2, GRIN2B, GSC, GSK3B, GSN, GSTM1, GTF2H2, GZMB, H2AX, HAT1, HAUS3, HBEGF, HBP1, HDAC1, HDAC2, HDAC3, HDAC4, HDAC5, HDAC6, HDAC7, HDAC8, HECW2, HES1, HES5, HES6, HEY1, HEY2, HGF, HGS, HHIP, HIC1, HIF1A, HIF3A, HIPK2, HK1, HK2, HMGA1, HMGCS2, HMOX1, HNF4A, HNRNPC, HNRNPUL1, HRAS, HSF2, HSP90AA1, HSP90AB1, HSP90B1, HSPA1A, HSPA4, HSPA8, HSPB1, HSPD1, HTT, HUS1, ICAM1, ID1, ID2, IFNAR2, IFNB1, IFNG, IFNGR1, IGF1, IGF1R, IGF2BP1, IGFBP1, IGFBP3, IGFBP4, IHH, IKBKB, IKBKG, IL10, IL13, IL17RD, IL2, IL2RA, IL2RB, IL2RG, IL4, IL5, IL6, IL6R, IL6ST, INCENP, INHBA, INPP5D, INPPL1, INS, INSR, IQGAP1, IQGAP3, IREB2, IRF1, IRF2BP1, IRF5, IRS1, IRS2, ITGA3, ITGA5, ITGA6, ITGAM, ITGAV, ITGB1, ITGB2, ITGB3, ITGB4, ITGB5, ITK, ITPRIPL1, JAG1, JAK1, JAK2, JAK3, JCAD, JUN, JUNB, JUND, JUP, KAT2A, KAT2B, KAT5, KCNIP4, KCTD3, KDM1A, KDR, KIF13B, KIR3DL1, KIT, KITLG, KLB, KLF4, KLHL12, KLRC3, KMT5B, KPNA1, KPNB1, KRAS, KREMEN2, KRT1, KRT17, KRT5, KSR1, LAMA4, LAMC1, LAT, LATS1, LATS2, LBP, LCK, LCOR, LDHA, LECT2, LEF1, LEO1, LEP, LGALS1, LIF, LIMA1, LIMK1, LIMK2, LIN28B, LIN7A, LIN7B, LIN7C, LLGL1, LMO7, LPP, LRP1, LRP5, LRP6, LRPAP1, LRRC40, LRSAM1, LSP1, LYN, LYZ, MAD1L1, MADD, MAF, MAGI1, MAGI3, MALT1, MAP1B, MAP2, MAP2K1, MAP2K2, MAP2K3, MAP2K4, MAP2K5, MAP2K6, MAP2K7, MAP3K1, MAP3K11, MAP3K2, MAP3K3, MAP3K5, MAP3K6, MAP3K7, MAP4K1, MAP4K4, MAPK1, MAPK11, MAPK14, MAPK3, MAPK7, MAPK8, MAPK9, MAPKAP1, MAPKAPK2, MAPT, MARK2, MARK4, MAT2A, MATK, MAX, MBD2, MBD3, MBD3L2, MCL1, MCM2, MCM3, MCM4, MDC1, MDFIC, MDM2, MDM4, MED1, MED12, MEF2C, MEF2D, MET, MIB1, MITF, MLH1, MLST8, MMP1, MMP12, MMP13, MMP2, MMP3, MMP9, MNAT1, MOB1A, MOCS2, MPDZ, MPG, MPO, MPP2, MPP7, MRE11, MSH2, MSH6, MSN, MST1, MT-CO2, MTA1, MTA2, MTDH, MTOR, MTSS1, MUC20, MXD1, MXD4, MYB, MYBL2, MYC, MYCBP, MYCT1, MYF5, MYF6, MYL2, MYO6, MYOCD, MYOD1, MYOF, MYOG, NBN, NCAM1, NCK1, NCK2, NCKAP1, NCOA1, NCOA2, NCOA3, NCOA7, NCOR1, NCOR2, NCSTN, NDEL1, NDRG1, NDRG2, NDUFAF2, NDUFV3, NEDD4, NEDD4L, NEDD8, NEK2, NEK4, NEUROG1, NEUROG3, NF1, NF2, NFATC1, NFATC2, NFATC3, NFATC4, NFKB1, NFKBIA, NFYA, NFYB, NFYC, NGF, NHERF1, NKX2-5, NLK, NLRC4, NME1, NME2, NOS1AP, NOS2, NOS3, NOTCH1, NOTCH2, NOTCH3, NOTCH4, NR0B1, NR0B2, NR2C1, NR2F2, NR3C1, NR4A1, NRAS, NRG2, NRG4, NRIP1, NRP1, NRP2, NSMAF, NT5E, NTF3, NTRK2, NTRK3, NUCLEOLIN, NUDC, NUDT21, NUMB, NUP153, NUP155, NUP214, OAZ1, ODC1, ORC1, PAF1, PAG1, PAK1, PAK2, PAK3, PAK4, PALS1, PARD3, PARD6A, PARD6B, PARD6G, PARP1, PATJ, PAX6, PCBP4, PCK2, PCNA, PDCD10, PDCD11, PDCD4, PDCL, PDGFB, PDGFD, PDGFRA, PDGFRB, PDIA2, PDLIM7, PDPK1, PEG10, PELP1, PERP, PFKFB3, PFKL, PFKM, PGF, PGK1, PGM1, PHB2, PI4K2A, PIAS1, PIAS3, PIAS4, PIDD1, PIK3C2B, PIK3CA, PIK3CB, PIK3CG, PIK3R1, PIK3R6, PIM1, PIN1, PINX1, PIP5K1A, PIP5K1B, PIP5K1C, PITX2, PLA2G4A, PLAU, PLAUR, PLCB2, PLCB3, PLCG1, PLCG2, PLD1, PLD2, PLEKHH2, PLG, PLIN2, PLK1, PMAIP1, PMS2, PNMA2, POLA1, POLR1C, POLR3D, POMC, POT1, POU2F1, POU4F1, POU4F2, PPAN, PPARG, PPARGC1A, PPID, PPM1J, PPP1CA, PPP1CC, PPP1R13L, PPP1R15A, PPP2CA, PPP2CB, PPP2R1A, PPP2R2A, PPP2R2B, PPP2R3A, PPP2R3B, PPP2R5A, PPP2R5D, PPP3CA, PPP3CB, PPP5C, PRDM1, PRDM15, PRDX3, PRF1, PRKAB1, PRKACA, PRKACB, PRKCA, PRKCB, PRKCD, PRKCE, PRKCI, PRKCZ, PRKDC, PRKG1, PRL, PRLR, PRMT1, PRMT5, PRPF40A, PRTN3, PSEN1, PSEN2, PSENEN, PTCH1, PTCH2, PTCRA, PTEN, PTF1A, PTGES3, PTGS2, PTHLH, PTK2, PTK2B, PTMA, PTPA, PTPN1, PTPN11, PTPN21, PTPN6, PTPRA, PTPRJ, PTPRO, PXN, PYCARD, RAB11A, RAB23, RAB4A, RAB5A, RAC1, RAD1, RAD17, RAD18, RAD50, RAD51, RAD9A, RAF1, RAG2, RALB, RAN, RANBP1, RANBP10, RANBP9, RANGAP1, RAP1A, RAP1B, RAPGEF1, RAPGEF2, RAPGEF6, RARA, RASA1, RASGRF1, RASSF1, RASSF2, RASSF3, RASSF4, RASSF7, RB1, RB1CC1, RBBP4, RBBP7, RBBP8, RBL1, RBL2, RBM25, RBPJ, RBX1, RCAN1, RCC1, RCC2, RCHY1, RDX, REL, RELA, RFC2, RFC3, RFC4, RFC5, RFXANK, RHEB, RHOA, RHOC, RHOQ, RICTOR, RIN2, RIOX2, RIPK1, RIPK2, RNF111, RNF144B, RNF41, RNF8, ROCK1, ROCK2, ROR2, RPA1, RPA2, RPGRIP1L, RPL5, RPS27L, RPS6KA1, RPS6KA3, RPS6KA5, RPS6KB1, RPTOR, RRAS, RRM1, RRM2, RRM2B, RRN3, RUNX2, RUSC1, RUVBL1, RUVBL2, RXRA, RYBP, RYK, S100A2, S100A7, S1PR1, SAFB, SALL4, SAMHD1, SAP18, SAP30, SCCPDH, SCLT1, SCN3B, SDC2, SEC16A, SELE, SERPINB4, SERPINB5, SERPINE1, SERPINI1, SESN1, SETDB1, SFN, SFRP1, SFTPD, SFXN3, SGK1, SH2B2, SH2B3, SH2D1A, SH2D2A, SH3GL2, SH3KBP1, SHANK3, SHB, SHC1, SHC2, SHF, SHH, SHKBP1, SHMT1, SHOC2, SHROOM3, SIK1, SIK2, SIK3, SIN3A, SIN3B, SIPA1, SIRT1, SIRT2, SKI, SKIC8, SKIL, SKP1, SKP2, SLA, SLC11A1, SLC25A3, SLC2A1, SLC2A4, SLC9A1, SLK, SMAD1, SMAD2, SMAD4, SMAD5, SMAD7, SMAD9, SMARCA2, SMARCA4, SMARCAL1, SMARCB1, SMARCC1, SMARCC2, SMARCD1, SMARCD3, SMARCE1, SMC1A, SMC3, SMG5, SMG6, SMO, SMPD1, SMPD2, SMURF1, SMURF2, SNAI1, SNAI2, SND1, SNIP1, SNTB2, SOCS1, SOCS3, SOD1, SOD2, SORBS1, SOS1, SP1, SP3, SP5, SPEN, SPHK1, SPI1, SPOP, SPP1, SPRED1, SPRED2, SPRY2, SPTBN1, SQOR, SQSTM1, SRA1, SRC, SREBF1, SRF, SRRM2, SSH1, SSRP1, STAP1, STAT1, STAT3, STAT5A, STAT5B, STEAP3, STIL, STIP1, STK11, STK11IP, STK3, STK36, STK38, STK38L, STK4, STRAP, STRN, STXBP4, SUFU, SUGT1, SULT2A1, SUPT16H, SUPT3H, SUPT7L, SUV39H1, SYK, TAB1, TAB2, TACC1, TACC3, TADA2B, TAF1, TAF10, TAF12, TAF4B, TAF9, TAGLN, TANC2, TAP1, TBC1D4, TBL1X, TBL1XR1, TBP, TBX21, TBXT, TCF3, TCF4, TCF7, TCF7L1, TCF7L2, TDRD7, TEAD1, TEAD2, TEAD3, TEAD4, TEC, TEK, TERF1, TERF2, TERF2IP, TERT, TF, TFAP2A, TFCP2, TFDP1, TFDP2, TFE3, TFEC, TFF1, TFF3, TFRC, TGFA, TGFB1, TGFB2, TGFB3, TGFBR1, TGFBR2, TGFBR3, TGFBRAP1, TGIF1, TGIF2, TH, TIAM1, TIMELESS, TIMP1, TINF2, TIPIN, TJP2, TK1, TLE1, TLE2, TLE4, TLE5, TLN1, TLX2, TMEFF2, TMEM126A, TMOD3, TNF, TNFAIP3, TNFRSF10A, TNFRSF10B, TNFRSF10C, TNFRSF10D, TNFRSF1A, TNFRSF1B, TNFSF10, TNFSF11, TNIK, TNK2, TNKS, TOM1, TOP3A, TOPBP1, TP53, TP53AIP1, TP53BP1, TP53BP2, TP53I3, TP53INP1, TP63, TP73, TPX2, TRADD, TRAF1, TRAF2, TRAF6, TRAF7, TRAP1, TRIAP1, TRIM28, TRIM59, TRIP10, TRIP6, TRPV1, TRRAP, TSC1, TSC2, TSG101, TTC5, TUBB2A, TULP4, TWIST1, TXN, TYK2, TYMS, TYRP1, UBA3, UBE2D1, UBE2D3, UBE2I, UBE2M, UBE3A, UBTF, UIMC1, USP6NL, USP7, USP8, UTRN, UXT, VASP, VAV1, VAV2, VCAN, VCL, VDR, VEGFA, VEGFB, VEGFC, VEGFD, VHL, VIM, VLDLR, VTN, WASF1, WASF2, WASL, WBP2, WDR1, WDR26, WDR75, WDR77, WIF1, WNT1, WNT2, WNT3, WNT3A, WNT5A, WNT7A, WNT7B, WRN, WT1, WWC1, WWC2, WWP1, XBP1, XIAP, XPO1, XRCC1, XRCC4, XRCC5, XRCC6, YAP1, YEATS4, YES1, YWHAB, YWHAE, YWHAG, YWHAH, YWHAQ, YWHAZ, YY1, ZAP70, ZBTB17, ZCCHC12, ZFAND5, ZFP36L1, ZFPM1, ZFYVE16, ZFYVE9, ZNF14, ZNF385A, ZRANB2, ZYX
